Paper: PMC13796486
Gene lists read by software from the paper's tables and supplementary files (Rummagene). Names were converted to human gene symbols, whatever the organism studied; row order is not kept.

Column: DataSheet1.pdf-2-Unnamed_0; DataSheet1.pdf-3-Unnamed_0; DataSheet1.pdf-4-Unnamed_0; DataSheet1.pdf-7-Node; DataSheet1.pdf-9-Unnamed_0; and 1 more
Genes (6): ANG, COX5A, ELP1, NR3C2, TBX5, WWOX
